Paper: PMC8353278
Gene lists read by software from the paper's tables and supplementary files (Rummagene). Names were converted to human gene symbols, whatever the organism studied; row order is not kept.

Column: Table_2.xlsx-Sheet1-CD83
Caption: and low-risk groups (21). The annotated gene set file was provided in this study’s **Supplementary Table S2**  Click here for additional data file
Genes (27): PMCH, CCL5, CD40, BTLA, CMA1, PDCD1, DDX4, ITM2C, KLRC1, CXCL10, HLA-E, CD2, CD1A, IL12RB2, IDO1, EVI2B, CD4, CCL16, GPR146, IFNG, CCL17, PRF1, B2M, CD8A, BACH2, VSIR, CLEC4C

Column: Table_2.xlsx-Sheet1-LAMP3
Caption: and low-risk groups (21). The annotated gene set file was provided in this study’s **Supplementary Table S2**  Click here for additional data file
Genes (25): HLA-A, SELP, GZMA, KLRF1, CD226, CD68, CD274, TPO, MS4A2, CXCR3, BANK1, LAIR2, TMPRSS6, CCL22, CD58, CD19, LAG3, CXCL13, HSD17B11, IFIT1, TBX21, CD1E, CD38, VSIR, PLAT

Column: Table_2.xlsx-Sheet1-CCL1
Caption: and low-risk groups (21). The annotated gene set file was provided in this study’s **Supplementary Table S2**  Click here for additional data file
Genes (22): SMAD2, HLA-C, CD70, BLK, IFIT2, CD209, CD160, LGALS9, TGFBR2, TAP1, CD8B, THEMIS2, CXCR5, CLEC5A, TPSAB1, CCND1, GZMB, CD27, KDM6B, CTLA4, AHR, CTSC

Column: Table_2.xlsx-Sheet1-Unnamed_4
Caption: and low-risk groups (21). The annotated gene set file was provided in this study’s **Supplementary Table S2**  Click here for additional data file
Genes (18): IFIT3, GLYR1, CXCL2, LAPTM4B, CYBB, MEGF9, CD244, BTLA, ICOSLG, CXCR6, CCL13, IL3RA, PDCD1LG2, CD28, LGMN, TNFRSF9, STAT4, CXCL10

Column: Table_2.xlsx-Sheet1-Unnamed_5
Caption: and low-risk groups (21). The annotated gene set file was provided in this study’s **Supplementary Table S2**  Click here for additional data file
Genes (16): CD79A, SLAMF1, TFRC, CD274, GATA3, CXCL13, PLAUR, ICOS, CD38, MNDA, CD40LG, NECTIN3, FUCA1, HLA-DQB1, IRF7, CCL14

Column: Table_2.xlsx-Sheet1-Unnamed_6
Caption: and low-risk groups (21). The annotated gene set file was provided in this study’s **Supplementary Table S2**  Click here for additional data file
Genes (17): CD80, CTLA4, IL12RB2, TGFBR3, CD79B, F5, ISG20, IRF8, TNFSF14, AIM2, IL26, GPNMB, RNF145, HLA-DQB2, CXCL9, NLRP12, ICOS

Column: Table_2.xlsx-Sheet1-Unnamed_7
Caption: and low-risk groups (21). The annotated gene set file was provided in this study’s **Supplementary Table S2**  Click here for additional data file
Genes (16): FCRL1, LILRA4, SLAMF1, NETO2, IL11RA, HS3ST2, TIGIT, MX1, GNLY, HAVCR2, MMP7, TNFSF15, HLA-DQA2, LTA, PADI4, PDCD1LG2

Column: Table_2.xlsx-Sheet1-Unnamed_8
Caption: and low-risk groups (21). The annotated gene set file was provided in this study’s **Supplementary Table S2**  Click here for additional data file
Genes (16): ADAT2, LGMN, ICAM1, SELL, MX2, GZMB, PHEX, LAG3, FCRL3, TNFRSF18, HLA-DQA1, KLRD1, TNFSF18, CSF2, CCL11, TIGIT

Column: Table_2.xlsx-Sheet1-Unnamed_9
Caption: and low-risk groups (21). The annotated gene set file was provided in this study’s **Supplementary Table S2**  Click here for additional data file
Genes (15): IRF4, CHST2, CD70, HVCN1, PLD4, MMP9, MX2, IFNG, IL4I1, HLA-A, TRANK1, LAIR1, TNFRSF25, RSAD2, TNFSF4

Column: Table_2.xlsx-Sheet1-Unnamed_10
Caption: and low-risk groups (21). The annotated gene set file was provided in this study’s **Supplementary Table S2**  Click here for additional data file
Genes (14): TM4SF19, CXCL9, RALGPS2, TNFRSF4, TNFSF8, TIGIT, PRKCQ, TNFSF9, PTCRA, CTLA4, TNFSF10, IL33, HLA-DMA, IL12A

Column: Table_2.xlsx-Sheet1-Unnamed_11
Caption: and low-risk groups (21). The annotated gene set file was provided in this study’s **Supplementary Table S2**  Click here for additional data file
Genes (9): NFE2L3, HLA-DOB, CXCL12, ICOSLG, TNFRSF8, ANXA1, TNFSF9, FCRL5, IL12B

Column: Table_2.xlsx-Sheet1-Unnamed_12
Caption: and low-risk groups (21). The annotated gene set file was provided in this study’s **Supplementary Table S2**  Click here for additional data file
Genes (8): TNFRSF9, LIMA1, SIRPG, HLA-DRB1, IRF1, KIR3DL1, CXCL10, TLR2

Column: Table_2.xlsx-Sheet1-Unnamed_13
Caption: and low-risk groups (21). The annotated gene set file was provided in this study’s **Supplementary Table S2**  Click here for additional data file
Genes (8): IL1R2, PLA2G2D, HFE, BMPER, CD86, TNFSF14, PRF1, LPXN

Column: Table_2.xlsx-Sheet1-Unnamed_14
Caption: and low-risk groups (21). The annotated gene set file was provided in this study’s **Supplementary Table S2**  Click here for additional data file
Genes (7): BMP8A, IL2RG, STAT1, ICOS, PDCD1, ITGA2, HLA-B

Column: Table_2.xlsx-Sheet1-Unnamed_15
Caption: and low-risk groups (21). The annotated gene set file was provided in this study’s **Supplementary Table S2**  Click here for additional data file
Genes (7): HLA-DRB5, CXCL11, LAIR1, MX1, TBX21, CCL5, HSDL2

Column: Table_2.xlsx-Sheet1-Unnamed_16
Caption: and low-risk groups (21). The annotated gene set file was provided in this study’s **Supplementary Table S2**  Click here for additional data file
Genes (6): TNFRSF8, LCK, HLA-DOA, IL21R, HTATIP2, HMOX1

Column: Table_2.xlsx-Sheet1-Unnamed_17
Caption: and low-risk groups (21). The annotated gene set file was provided in this study’s **Supplementary Table S2**  Click here for additional data file
Genes (6): TRAF3IP3, IL17B, TNFSF15, CD276, FKBP1A, HLA-DPB1

Column: Table_2.xlsx-Sheet1-Unnamed_18
Caption: and low-risk groups (21). The annotated gene set file was provided in this study’s **Supplementary Table S2**  Click here for additional data file
Genes (6): TNFRSF14, CD86, HLA-DRA, TIGIT, TNFRSF9, TIRAP

Column: Table_2.xlsx-Sheet1-Unnamed_19
Caption: and low-risk groups (21). The annotated gene set file was provided in this study’s **Supplementary Table S2**  Click here for additional data file
Genes (5): ILF2, IDO2, CCR8, IL33, MAL

Column: Table_2.xlsx-Sheet1-Unnamed_20
Caption: and low-risk groups (21). The annotated gene set file was provided in this study’s **Supplementary Table S2**  Click here for additional data file
Genes (5): CX3CR1, LILRB1, CD276, LTA, PTGES

Column: Table_2.xlsx-Sheet1-Unnamed_21
Caption: and low-risk groups (21). The annotated gene set file was provided in this study’s **Supplementary Table S2**  Click here for additional data file
Genes (6): CCR8, SLC35F2, DOK2, HLA-F, CD40, TNFRSF12A

Column: Table_2.xlsx-Sheet1-Unnamed_22
Caption: and low-risk groups (21). The annotated gene set file was provided in this study’s **Supplementary Table S2**  Click here for additional data file
Genes (6): IL21R, CD6, HLA-G, TNFSF12, SCARB1, TNFRSF4

Column: Table_2.xlsx-Sheet1-Unnamed_23
Caption: and low-risk groups (21). The annotated gene set file was provided in this study’s **Supplementary Table S2**  Click here for additional data file
Genes (6): PAG1, HLA-DMB, CSF3, AHCYL1, TNFSF14, CD14

Column: Table_2.xlsx-Sheet1-Unnamed_24
Caption: and low-risk groups (21). The annotated gene set file was provided in this study’s **Supplementary Table S2**  Click here for additional data file
Genes (6): TNFSF4, HLA-DPA1, SOCS2, HHLA2, LAX1, BLNK

Column: Table_2.xlsx-Sheet1-Unnamed_25
Caption: and low-risk groups (21). The annotated gene set file was provided in this study’s **Supplementary Table S2**  Click here for additional data file
Genes (5): ETV7, IFIT3, BMP3, CD244, PLEK

Column: Table_2.xlsx-Sheet1-Unnamed_26
Caption: and low-risk groups (21). The annotated gene set file was provided in this study’s **Supplementary Table S2**  Click here for additional data file
Genes (5): CD274, RETNLB, CX3CL1, PIK3CD, BCL2L1

Column: Table_2.xlsx-Sheet1-Unnamed_27
Caption: and low-risk groups (21). The annotated gene set file was provided in this study’s **Supplementary Table S2**  Click here for additional data file
Genes (5): RRAGB, HAVCR2, SLAMF1, IFIT2, BMP5

Column: Table_2.xlsx-Sheet1-Unnamed_28
Caption: and low-risk groups (21). The annotated gene set file was provided in this study’s **Supplementary Table S2**  Click here for additional data file
Genes (5): CD27, CXCR2, ISG15, ACSL4, XCL1

Column: Table_2.xlsx-Sheet1-Unnamed_29
Caption: and low-risk groups (21). The annotated gene set file was provided in this study’s **Supplementary Table S2**  Click here for additional data file
Genes (5): GPR171, CHRNA6, OAS2, TNFRSF10D, BTLA

Column: Table_2.xlsx-Sheet1-Unnamed_30
Caption: and low-risk groups (21). The annotated gene set file was provided in this study’s **Supplementary Table S2**  Click here for additional data file
Genes (5): XCL2, BATF, LGALS9, REL, BMP2

Column: Table_2.xlsx-Sheet1-Unnamed_31
Caption: and low-risk groups (21). The annotated gene set file was provided in this study’s **Supplementary Table S2**  Click here for additional data file
Genes (5): OAS3, TMIGD2, LAX1, TBX21, CXCL14

Column: Table_2.xlsx-Sheet1-Unnamed_32
Caption: and low-risk groups (21). The annotated gene set file was provided in this study’s **Supplementary Table S2**  Click here for additional data file
Genes (5): CD2, ADPRH, CD28, CCL28, CD44

Column: Table_2.xlsx-Sheet1-Unnamed_33
Caption: and low-risk groups (21). The annotated gene set file was provided in this study’s **Supplementary Table S2**  Click here for additional data file
Genes (5): TNFRSF4, CD48, CXCL3, PPARG, CD53

Column: Table_2.xlsx-Sheet1-Unnamed_34
Caption: and low-risk groups (21). The annotated gene set file was provided in this study’s **Supplementary Table S2**  Click here for additional data file
Genes (5): BMP6, ANKRD10, BST2, TNFRSF25, KLHL6

Column: Table_2.xlsx-Sheet1-Unnamed_35
Caption: and low-risk groups (21). The annotated gene set file was provided in this study’s **Supplementary Table S2**  Click here for additional data file
Genes (5): CCL21, SLAMF6, CD40LG, CD274, OAS1

Column: Table_2.xlsx-Sheet1-Unnamed_36
Caption: and low-risk groups (21). The annotated gene set file was provided in this study’s **Supplementary Table S2**  Click here for additional data file
Genes (5): CASP1, ADORA2A, CXCL9, CD40, NOX1

Column: Table_2.xlsx-Sheet1-Unnamed_37
Caption: and low-risk groups (21). The annotated gene set file was provided in this study’s **Supplementary Table S2**  Click here for additional data file
Genes (5): SIT1, LY75, CCL23, VTCN1, PLA2G2A

Column: Table_2.xlsx-Sheet1-Unnamed_38
Caption: and low-risk groups (21). The annotated gene set file was provided in this study’s **Supplementary Table S2**  Click here for additional data file
Genes (5): CD160, IL6, IFIT1, NPTN, TNFRSF4

Column: Table_2.xlsx-Sheet1-Unnamed_39
Caption: and low-risk groups (21). The annotated gene set file was provided in this study’s **Supplementary Table S2**  Click here for additional data file
Genes (5): IFITM3, SSTR3, TNFRSF18, CD79A, CD44

Column: Table_2.xlsx-Sheet1-Unnamed_40
Caption: and low-risk groups (21). The annotated gene set file was provided in this study’s **Supplementary Table S2**  Click here for additional data file
Genes (5): CD247, IL1RN, GRSF1, TNFSF18, IL17RD

Column: fonc-11-698856.nxml--Gene
Caption: The specific primers for the target genes were listed in **Table 1**  Primer sequences of related genes for RT-qPCRTP63SLC2A12CAPGTXNIPMAFGSCDZNF419GAPDH
Genes (8): SLC2A12, TXNIP, ZNF419, GAPDH, TP63, MAFG, SCD, CAPG

Column: Table_1.xlsx-Sheet1-ABCC1
Caption: from the FerrDb website (http://www.zhounan.org/ferrdb/), which is a database containing ferroptosis regulators and markers (**Supplementary Table S1**)  Click here for additional data file
Genes (136): VLDLR, HAVCR1, GPX4, SQSTM1, ALB, MT3, HELLS, CAPG, NF2, NQO1, HSF1, RIPK1, DRD4, NFS1, CHMP5, UBC, SLC7A5, TP63, FTL, CDKN1A, TXNRD1, TUBE1, DDIT3, ARRDC3, RRM2, BNIP3, MAP3K5, CD44, TFAP2C, SLC2A12, BRD4, PROM2, ZNF419, GDF15, SLC40A1, SLC7A11, ATP6V1G2, HNF4A, OXSR1, SELENOS, NNMT, AURKA, LURAP1L, PLIN4, STMN1, MTOR, IL33, BMAL1, MUC1, FADS2, SP1, RB1, AIFM2, CISD1, SLC1A4, ISCU, SLC3A2, AKR1C2, CBS, NOS2, SRXN1, MAFG, PRDX6, ZFP36, CXCL2, CHMP6, AKR1C1, GCH1, PRDX1, FTH1, JUN, ASNS, CA9, GCLC, HIC1, CEBPG, HERPUD1, OTUB1, GPX2, EIF2S1, CAV1, FTMT, SESN2, HSPA5, DUSP1, CISD2, SLC2A6, SLC2A3, HBA1, PSAT1, GPT2, NCF2, ANGPTL7, HSPB1, AKR1C3, HSD17B11, AGPAT3, KLHL24, SLC2A1, VEGFA, TSC22D3, TRIB3, TXNIP, IL6, TMBIM4, STAT3, PLIN2, DDIT4, LAMP2, EIF2AK4, DRD5, ENPP2, SLC2A14, RGS4, FH, HAMP, NFE2L2, SRC, MT1G, ATF4, PCK2, SLC2A8, XBP1, STEAP3, PML, SCD, PTGS2, GABPB1, RELA, NGB, YWHAE, SETD1B, FANCD2, ZFP69B, ACSL3, JDP2

Column: Table_3.xlsx-Sheet1-id
Caption: 0.05 using a univariate Cox regression analysis method, as detailed in Figure 2A and **Supplementary Table S3**  Click here for additional data file
Genes (13): TRIB3, SLC2A12, CAPG, SCD, TXNIP, CAV1, TXNRD1, DRD5, MAFG, SRC, SLC2A3, TP63, ZNF419
